Paper: PMC10825437
Gene lists read by software from the paper's tables and supplementary files (Rummagene). Names were converted to human gene symbols, whatever the organism studied; row order is not kept.

Column: mmc2.xlsx-GSE23117-Gene_Symbol
Genes (1496): ACADVL PACS1 BDH1 KLHL5 SZRD1 OSTM1 MLF2 RAB29 PTK7 ZNF655 ALOX5 KLK1 CTSF NYNRIN MDM2 PIGR CUEDC1 ZMAT1 ZNF92 ELOVL7 FAM221A DYM BAP1 STRBP GFUS STARD3 NADK CHD1L PDZK1IP1 SKIL INPP4A TMEM125 TRIM3 IFFO1 NCDN PAX5 TNRC6A ZNF789 ARFGAP2 MEX3D ZNF444 INTS5 HYI LAMB2 SUDS3 IDUA MACROD1 ZNF266 AHCYL1 ZNF224 CSGALNACT2 STEAP3 NECTIN4 GLG1 SH2D1A ADAT3 KANSL1L NTN1 SOCS3 TNS2 EXOC1 DACT2 RPL35A GNB2 NPHP3 SIGLEC10 WDR24 ZFTRAF1 INTS2 EEF1E1 DCTN1 TPGS1 LDLRAP1 TMPRSS13 PPWD1 FGFR1OP2 CEP43 STK26 ERBB2 RTP4 COMT TM7SF2 ASAP3 BRD10 TMEM38A RBM14 GPR39 RBM25 NR2C1 BTBD1 EFEMP2 ADAM10 RALY CCNL2 RAF1 UFM1 SAMSN1 DOCK8 EIF2AK4 ITSN2 IQSEC2 ARL14EP TENT4A IFIH1 GINS1 NIBAN2 NTMT1 CLN3 RESF1 STX7 DHRS13 CXCL13 RPS24 PROM2 TBCD POR METRN GAA GRB7 PIK3CD MT-ND6 UBE2D3 MAGIX PCMTD2 SRPRA VPS28 DMTF1 CIITA CEP128 KDM1A RABL6 RNF145 CLDN10 SAMD4B TMC4 PLEKHB1 CAMSAP3 EXOC5 WBP2 PKNOX2 REL TMEM273 ANKRD65 CLTB TRAF4 HMGA1 FAM111A KHDC4 UBE2M MYO6 C21orf91 FARSA CHMP1A CHRM1 E2F3 MARF1 AGPAT1 RETSAT ZBTB11 TLCD1 TMEM126B SPCS3 CDR2L BIRC3 TSPAN33 IDH3B BAG6 C3orf18 NOC3L SLC15A4 CEP95 MCUB RNF26 PTAR1 USP4 RAB28 SVOPL TMEM129 PHF20L1 SLC9A1 NABP1 SENP6 ALG12 LYSMD2 AP1M2 ZNF439 ORAI1 VSIG2 SCNN1B ATF7IP DDAH2 SIK3 P3H3 ABI2 ST14 TXNDC9 LTB TYRO3 FAS RAB8B ZNF784 KLC3 TMEFF2 ZNF765 TMBIM4 TUBE1 PNKP MINPP1 SLAMF8 CLDN7 ZNF76 APBB1IP KCTD11 PASK NLRX1 TEX264 ITPKC SMC4 EDRF1 RUFY3 IFIT2 SND1 PLPPR2 AKR7A2 ELAPOR1 MRPS2 SOCS4 PRPF6 UQCC3 NEDD4L PSMB7 CCL19 POLR2E CHST3 RSAD2 CALML3 BTAF1 ATAD2B ACTN1 PDE8A MGAT2 SCYL1 CCNYL1 POLR2L B4GALT2 STAB1 DDX49 PAQR3 SRSF4 HAUS2 BNIP3 SNRNP48 RELL1 ZDHHC21 ZMYM6 NDUFV1 RREB1 SOS1 METTL27 SLC4A2 DPH3 NR4A1 MECR ATM PLEKHA8 POLR2I FRYL SGTB DERA SP140L PLA2G4C CENPW STAT1 GSS AMPD3 EXOSC4 FGFR1 DCXR CDV3 TGFBR1 TIMM17A DTX3L IKZF1 CUX1 PPM1D ZBTB34 SLC37A4 ZNF140 ZNF432 PSMB9 NIN SLC38A10 RIOK3 MDC1 SLC25A29 GMFB DDX60 SFPQ DCP1A KYNU MYPOP EXOSC8 VPS33A GCHFR PLEKHH2 TMEM175 HDLBP CYP1A1 PAN3 PRRC2A CYP2J2 CFDP1 PARP12 ZSWIM5 HPSE RASGRP1 AKT1 TXNRD2 PEMT ARK2N CAVIN1 PMM1 HSD17B11 PEX6 TNIK BCAM RAB5B RASAL2 C10orf88 MTO1 NR3C1 USP34 SLC25A39 NBL1 AGPAT5 TARDBP TSPO ARRDC1 DR1 SRRM3 SHPRH MAP2K2 TIPARP RAB17 SLC39A13 PRDX5 PPP2R5C CARD16 SCMH1 CRTAM APOBEC3G C7 PRR11 VAMP4 FHIP2A UBA6 APOD PAQR8 NAIP PARD3 NLRC5 POGZ CASP8AP2 MED14 ZNF736 EXOSC7 IAH1 HAGH ANKRA2 CAPN6 MS4A6A NCOA2 ARHGEF3 EXOG GPS1 OGT PDCD6 MSANTD2 KPNA1 SIGMAR1 GMNN ARSA SLC25A16 LRR1 NFATC2 PGAP6 ZNF107 DOCK11 DFFA FAM222A MSR1 TJP3 NTHL1 TBC1D24 BTN3A1 GOLGA8N ZNF101 TAF11 CCNO SYT7 TMEM63A COX8A B3GALT4 MYRF PAQR4 MAP4 CLDN4 PC PSMC6 GZMK GBP1 UBXN1 COA1 GZMA SP4 COPZ2 IFI44L DCLRE1C ZDHHC12 NUDCD2 HM13 TSR2 ISOC2 CCS BMP2K UBR5 SLC71A1 WTAP PLXNC1 BLNK MBD3 ZFC3H1 RBM5 IL2RB MMP9 PNN PYGB SARS2 CDK17 PGAP3 EPHB3 ATAD3A GCH1 PRR5 KCNK6 ZNF567 PLXNA3 B3GAT3 IL10RA NDRG1 LDLR TNFSF13B RHOQ EPSTI1 COPG1 WAC RUBCN ATP5F1C ALKBH7 ZNF322 ANKRD10 CISH HOOK3 C6orf58 MBOAT1 PHIP MOSPD1 KPNA5 BMP4 ABCB6 DNAJC4 DDX20 STAT4 MGLL LAP3 MCAT PWWP2A GOLGA4 CD24 GZMB ZNF559 PTPRF KCTD6 CBR4 EP300 SEMA4D ZER1 PPP1R16A FBXL8 PTPN12 SCAF11 TMEM219 PAXBP1 RNF126 HIGD2A ARL4D TAGAP CD274 DNMT1 ZNF227 SPINT1 RGL3 REEP6 RBM6 PKP1 EPS8 EPHB4 KDF1 PTOV1 ITGAM PXMP4 MAP2K5 MYO1D GPBP1L1 CXCL9 SFXN4 SCAMP2 ITGA4 CLEC2B ATP1A1 FOLR1 NACA CD3D PLEKHH1 CSN3 NUP58 NHLRC3 ARHGEF6 GZMH MED9 PPFIA1 PTPRC ECE2 MFSD6L DTWD1 MDM4 USP32 SLF1 SLC2A3 PSMC3IP NDFIP1 GBP2 SLC35E1 DEAF1 GCAT HECTD2 CHMP6 RHOB AKT2 YKT6 SYNJ1 CLK1 ALMS1 CFAP298 EXOC3 CKAP4 CCL4 PHTF2 PPP4R2 CAPN3 ERICH1 CLK4 SOX2 TRIM69 FCRL2 MS4A1 ABCA4 ATXN3 RPL14 HECA VPS37B SLC4A11 S100A14 APCDD1L EFR3A SNX20 DCK MFSD8 ZNF25 ARHGAP21 MED16 CDC34 ZNF248 UBAC1 KDM2A DYRK2 SLFN5 MRPL30 ARHGAP35 AP2M1 POM121C KAT7 TSKU HDHD3 HACL2 RUSF1 CBFB ZC3H13 INTS8 NME4 LRCH3 NRDC GHDC CMTM7 DNAJB2 GSAP RER1 TSPAN15 WWC1 RNF6 SH3KBP1 ACOX3 CSF2RB CSNK1A1 SPRED1 FBXO17 SLC25A46 RHD ATXN7 XPO1 MIS12 ARGLU1 CHST15 N4BP2 CCL18 PCLAF GCNA PRKCSH MICB HSD17B8 PLBD2 ZNHIT6 DPM2 SRSF7 SHLD2 CACNA2D1 PKDCC RLIG1 FLVCR1 ABCB10 SGTA SAMHD1 THOC2 TTL ARSL ALG13 CCDC50 ASPHD2 NLRC3 CLSTN1 PPP3CC BACH1 KLHL28 RND2 DNM1L PRDM10 QSOX1 USP8 FAM234A DBI AKAP10 CLIP4 CTHRC1 CAPN1 HNRNPH3 DPP7 GAS6 TRIM28 RNF111 DDX52 SHC2 LYST HMGN3 SOS2 BDP1 SLC60A1 TRRAP ERCC5 C1orf210 VMP1 OPLAH CYB5R2 DNAJC17 GBP3 CD84 RIMKLB MT1F ZC3H7B EVI2A MANEA USPL1 FUBP1 CXCR4 LRRFIP1 CIAO3 LRRC41 PPP1R1B SLC6A8 MLST8 SHTN1 BANK1 RTN4RL1 PNISR GPBP1 ARID4A SLC52A2 ROCK1 ERBB3 BID CCDC85C PRKD3 CLDN3 NLN SOX10 METTL26 MTARC1 ST3GAL5 PRMT5 GAMT RASA1 PRSS8 SCAMP5 SNX10 SAMD9L CDC42EP3 TMUB1 ZNF451 CCR10 ANGEL2 ZNF611 ABHD1 TRAPPC10 GRK3 FHL3 RBM26 H2AJ IFT27 KLHDC3 CCDC82 DIPK1A CHD2 SAMD9 RBM10 PSPC1 SP110 IL15 HSPBAP1 HYCC1 MCOLN2 DBNDD1 CRACR2B UBE2L3 DNAJC24 DLG1 EPHA2 HLA-DQA1 AHR PIGO CDC42EP1 USP42 ABCC10 ME1 LRPPRC ZWILCH SUB1 HSPA13 LYPLAL1 LCP2 TMEM39A CAPRIN2 CDK6 ECSIT ADO UTP15 PCDH1 TBC1D22A PAG1 ASXL1 ALG3 ZC3H12C SLC13A2 TMEM170A MEF2A HNRNPD PPP1R21 EPB41L1 ZC3H12D OFD1 MOSPD3 GPAA1 SRSF10 ATP5F1D MGAT4B MUC5B DTNB THOC7 EOMES NAPA CXCL11 MACF1 NMRAL1 SLC75A1 YIPF2 BECN1 CHFR MOGS FNBP4 BAIAP2 FRY DYRK1A GZF1 CCN1 PABPC1L SNPH FADS2 TNFRSF10A EIF4EBP2 ZZZ3 TM9SF4 CCZ1 LRRC45 SGSH DDHD1 CRLF3 RETREG2 HAUS3 CD52 JMJD1C SMO ATP10D ELOVL5 CHKA LAX1 LTBP3 POLR2F TTLL12 ACBD5 SLC49A3 SEC61A1 LSM8 TSC22D4 GUCY2D GRN SLC25A10 TASOR2 RFNG LAT TAP1 IRF8 FCRL3 IL17RC SMUG1 PRKCB SCAP SLC30A4 LAMB3 SACK1E SAXO6 TPM3 CNDP2 VRK3 ZNF701 SLC7A6OS BMPR1B SMTN TMEM101 TIGAR LLPH MTR CEP135 MAST2 TIMM22 SLC33A2 GSKIP JUP TCERG1 ATP13A2 PDLIM2 SLC26A6 KLF8 BIRC2 MARK2 SEC24D WHAMM IL7R RALGPS2 VIPR1 SLC7A6 CASP1 IL6R SCAF8 QNG1 BTN2A2 ATP6AP1 LRRC40 KCTD2 TMEM140 CENPU ZNF700 MRPS25 SNAPC3 ESF1 NF2 PTPRU ALDH1L1 ERGIC1 TRAF5 TRAPPC5 SREBF2 RPS11 CGGBP1 GSTM1 SYNRG DOCK4 ARHGEF19 MLEC RNF220 SUOX LRRC8E ECI1 SKAP2 NDUFB8 NECAB3 ENTPD4 COPS7A MEX3C CHD1 IFT80 DTNBP1 HINT1 CERS4 SEPSECS CRYZL1 PPP1R14A AP2B1 ACAP2 NHSL3 SUZ12 STX10 FBXL15 PATL2 UPF3A LNPEP KRT19 CD2 IGFBP5 LCORL SDCCAG8 NME3 MYH14 IL12RB1 TLR1 BCAP29 TOP6BL NPDC1 ARL10 TRIM38 TMEM160 SLC44A2 DLGAP4 P2RX7 KDELR1 CALHM6 PLOD1 ZGPAT LARGE2 WIPF1 TMEM54 FBXL6 MTSS1 RTN2 TAF1D CPLX1 CSNK1G3 MITD1 DBT CEP152 QSOX2 DAB2IP C16orf54 BSPRY ACAP3 NECTIN2 ANKRD44 TRPV4 FLI1 STAMBPL1 TBC1D14 PHB1 F11R SLC13A3 ZNF600 FBXW12 NDC80 CNEP1R1 SLC27A4 CTNNBIP1 NKX2-3 PHGDH PAK6 DYNC2I2 SCML1 ABHD14B VWA1 METTL4 RPL27A C19orf12 DMTN SRFBP1 SLC6A16 PARP8 PFKL CLEC7A LPO PECR CREBZF H1-10 ITGB4 ACADS HHIPL2 ZNF273 FAAH ITFG1 RPS6KA2 NOL12 COXFA4L3 ZNF581 ORC6 ILRUN SORBS3 RINT1 TFAM SLC25A11 HNRNPA2B1 RASSF3 PODXL2 IL21R NUDT14 KRT8 THEMIS SP3 SPTBN1 PPP4R3B TAF9B WARS1 ERO1B CLEC4A SNU13 HNRNPA3 CEP44 FYB1 GJB1 AMMECR1L CMTM8 ZNF180 CMTR2 PPP6R2 U2AF1 REV1 FASN PTPN2 RAB25 EPS15 UQCRC1 RMDN1 IRAK2 SMCHD1 CYBRD1 GRINA GART SFXN1 CBFA2T2 GSPT1 STAT2 DNPH1 OTUD6B MED31 SREBF1 MX2 CXCR6 MRPL24 PLPP2 CDC42SE2 MANEAL TMEM25 ACTR3B TCF7 BLTP3A FIS1 EOGT LLGL2 ZNF184 COMMD8 ANAPC16 PPP1R12C FNDC5 IMPDH2 HSPH1 APRT CD69 SUPT5H IPCEF1 B3GNT3 SP100 ATP11B PARP9 MCTS1 NEK4 ERGIC3 PABIR2 WASF2 THEM6 GNG2 HSPBP1 TNFAIP8 ACTR3 TRIM22 SIX5 FAM174B VTI1B PRAF2 UPF3B PELI3 EEFSEC ELP6 FAR2 CRTAC1 POLD4 PBRM1 SLIT3 GNA13 STK17A ZFPL1 UBXN2A PPP2R1A FZR1 HAUS6 VAMP7 TMEM205 NFIX PSTPIP2 SPATA13 GNA11 TP53I11 AGFG1 VAMP1 ROBO1 CDK13 NCKAP1L MMP24OS RAD23A FPGS HCFC1R1 IFIT3 OAF KCNN4 VSIG10L TOX MBD6 ZNF83 TASP1 PGAP2 SLC17A9 METTL25B TLE2 ELK3 PRF1 TRMT13 KCTD1 CHID1 PNPLA2 SLFN11 CD151 CARD8 QTRT1 VKORC1 STARD10 SELENOK FERRY3 EIF1AX PTGES2 TEP1 IRX5 CYTIP RASSF7 FMR1 B4GALT3 CENATAC VEZT OGFOD2 TYMS ATG12 CALML5 BACE2 LAD1 HELLS N4BP2L1 SEZ6L2 PIK3C2A CITED4 NSRP1 AGFG2 CD8A MAOA MAP3K8 ERAP1 CMPK2 PITX1 UBR2 PON3 CCR1 GTF2IRD2 ZNF532 TECR STIM1 GLMP TTC14 CDK4 FXR2 UBE2J1 CSNK1G2 SFN MBOAT7 LMF1 DNAL4 AQP5 TCEANC PMS1 XAF1 PRRG2 TMCC3 MAK16 NLK KLF3 MUL1 PHF1 SELENOM GPR18 C1orf52 ITPKB EPM2AIP1 CSPP1 FAM13B SELENON NPM3 PEBP1 SAMD4A TUFM TMEM147 MYO1C TRAP1 TFRC ZNF282 ADORA1 KRT7 VASH2 FBP1 C11orf24 HERC4 SLC25A6 ALDH4A1 BBIP1 CTNNB1 UPF1 FAM3A IMPA1 JMJD8 BPHL TRAF3IP3 TNFRSF10B SERPINB9 PUM2 ATP6V0E2 MSI2 ARL6IP4 KANSL2 TMEM198 GLIPR1 CDC42BPB RASSF2 CDC16 S100PBP ZNF621 ATR SCARB1 FYRD1 SLC48A1 LMBRD2 TESC WNK2 VPS26B EMB BTBD2 PIGU RNF34 ETV3 PDK2 GIMAP2 TBC1D13 RSRC2 NKTR TRAF3 FNBP1 RAB11FIP5 GPR171 NR2C2 PCIF1 SELL RPL37A PKN1 CYB561 VCAM1 SPDEF SURF2 MYO5A CCDC14 TOP2B CACFD1 NUP88 TOM1 CTBP1 SNRPA1 NCAPH2 PSMA5 SLC22A17 CA12 PPP3CB CDK1 PCNX2 FANCL ISCA1 TRIM29 SLC46A1 ASMTL LINS1 CTDSPL ZNF680 GALC TNK1 LEF1 MYG1 RUBCNL PYGO2 NRAS MIF MAP4K2 MTMR1 LY75 GLCCI1 LEFTY1 SGSM3 LSR DMXL2 UBAC2 CORO1B CXCL10 CAP1 PIK3CG TAP2 ZNF654 TTC13 ETNK1 CBL TGOLN2 PRP4K HID1 ICE1 MSLN KIF1C TMEM250 SWI5 SLC61A1 MRPS34 KLF5 ATG9A IDH3G ZNF226 KATNBL1 MPZL1 GOLGA8A GTF2IRD1 MTERF3 LRP5 PLEC IPO4 PIGB SURF4 HS1BP3 SDF2 DDX60L ATOSB PHLDB3 SCAI CKB PRTFDC1 DPP4 TTC38 ANP32E ETFB SCAND1 S100A1 FAM76B NRF1 PTPRM MBLAC1 VPS13C IRF1 MAN2B2 HNRNPU TIA1 VCPKMT GTF2H3 TCEA2 MLLT10 MKNK1 PTPA CC2D1A PCNX3 FAM50A NOM1 CALB2 ACTR6 PLTP PHF3 MGME1 H2AZ2 USP37 ZNF862 ZNF670 RAB12 HTATIP2 ZNF358 POLI TOPBP1 INTS11 TBC1D9 MKNK2 ZBED3 FAM199X SLC25A1 RGS1 CEP192 CLIP1 AP4B1 PYM1 MIB2 PTGER4 GPRC5D NDUFA13 NAA40 RFC5 ESRRA MPG CBLC ODF2L LPGAT1 MNDA CERCAM LAPTM4B C1D RPAP1 MRPS12 SLC1A5 ABCA3 DGAT1 FAT2 SLC27A1 SCAMP4 MRPS31 ZDHHC17 CCR5 MICU2 CCNL1 NCOR2 CCL5 RIGI HPS3 UBTD1 ZFYVE16 ZBTB48 PLEKHG3 ADAP2 DEGS2 PYCR1 SLC16A11 CHML CCDC152 GDPD5 TAF1 DHRS11 LAMP3 POLDIP2 ANKHD1 HAPSTR1 CLDN16 CTDNEP1

Column: mmc2.xlsx-GSE7451-Gene_Symbol
Genes (7): CARD16 IFIT3 CMPK2 ISG15 IFIT2 RSAD2 IFIT1
